Paper: PMC6040629
Gene lists read by software from the paper's tables and supplementary files (Rummagene). Names were converted to human gene symbols, whatever the organism studied; row order is not kept.

Column: elife-34226-supp14.xlsx-14_Animal_TLR-NFkB_pathway-Gene
Caption: on the species present in the same gene family as the M. musculus protein (**Supplementary file 14**)  Representative signaling genes in the animal TLR-NFκB pathway with their representatives in mouse (Mus musculus).Functions and roles are derived from the UniProt database. Pfam domain architectures are separated by tildes (~) and are listed in order. When two architectures are possible, they are separated by ‘or’. Pfam domain architecture phylogenetic distribution represents the phylogenetic group containing all of the species with that architecture in the Pfam database. Similarly, gene family phylogenetic distribution represents the phylogenetic group containing all of the species with representative proteins in the gene family. Notes contains either a description of the species/genes present in the gene family, or a brief summary of the blastp hits in the NCBI nr database for proteins encoded by select species in the gene family, which we used to verify the assignment of the protein to the gene family
Genes (7): IKBKB IKBKG IRAK1 IRAK4 TAB1 TAB2 TRAF6
